Paper: PMC4349980
Gene lists read by software from the paper's tables and supplementary files (Rummagene). Names were converted to human gene symbols, whatever the organism studied; row order is not kept.

Column: supp_M114.038570_mcp.M114.038570-1.xlsx-Enrichment_analysis_2-KEGG_Orthology_annotation
Caption: Supplemental Data
Genes (139): CTNNB1, CD1D, CA14, ATP1A2, M6PR, SGCB, MARCKS, RAB4A, LAMC1, RDX, RRAS2, STX4, DAG1, ATP1A1, NDUFAB1, LNPEP, SGCG, RAB5B, RYR2, GGT5, CD36, NPR2, CDH2, ENTPD2, IGF2R, LAMB1, CACNA2D1, SLC12A2, ATP6V0D2, MYLK3, CA4, LAMB2, CAV1, LAMA5, PRNP, EFNB3, LAMA2, RALB, NRP1, ANPEP, ITGB1, ATP1A3, TLN2, MT-ND5, ITGA5, RAB22A, THBD, GNB2, LAMA4, ALPL, INPP5A, CD48, ECI1, ITGA7, RALA, PLN, MARCKSL1, CST3, VNN1, PLPP3, DPP4, CD59, EEF1A2, CD99, RAB5C, ACADL, SOD2, YWHAH, SGCA, ITGAV, MSN, GNAI2, CAV3, HSPB1, PI4K2A, NHERF2, DLST, RRAS, NECTIN2, LYN, GJA1, ATP2A2, RAB11B, NCSTN, SGCD, FLNC, TLN1, VCL, SIRPA, SLC2A4, AGL, DES, INSR, PTPRM, HRAS, CALML3, ATP1B3, CTNNA1, DSC2, ENTPD1, DDOST, AQP1, STX12, GNAO1, RPN1, NDUFS5, STX7, PLXNB2, RAC2, ITGA6, KCNJ11, CD9, GNAS, PLXNB1, CTNND1, ATP1B1, ENPP1, TFRC, CYC1, SLC3A2, SLC12A7, ITGA1, EHD2, CDH5, XPNPEP2, ENPEP, DNAJC5, CXADR, GNA11, PKP2, LPL, LAMP1, ICAM2, CD34, JAM3, TMSB4X, PDHX, ESAM, ITGA9
